Source: Rummagene, which extracts columns of genes from supplementary tables. Genes are given as human symbols even where the study used another organism, and not in the table's order.

Genes (8): DPT RPLP0 TNC COMP COL1A2 COL2A1 FAP B2M
Column: 1755-8794-2-60.nxml--Gene_Symbol
Caption: application (data not shown) [35]. Steady state levels of mRNA encoding type I procollagen (COL**1**)  Primer nucleotide sequences used in RT-qPCR assays for genes described in the studyB2MRPLP0COL1A2COL2A1COMPDPTFAPTNC

Paper: PMC2751772
